Paper: PMC6609787
Source: Rummagene, which extracts columns of genes from supplementary tables. Genes are given as human symbols even where the study used another organism, and not in the table's order.

Column: mmc2.docx-0-Target_genes
Caption: Multimedia component 2
Genes (9): ACTA2 CDH1 CDH2 CLDN1 GAPDH KRT12 OCLN SNAI2 VIM
